Paper: PMC5818922
Source: Rummagene, which extracts columns of genes from supplementary tables. Genes are given as human symbols even where the study used another organism, and not in the table's order.

Column: BMRI2018-2863068.nxml--Gene_symbol
Caption: differentially expressed genes belonging to “positive regulation of RNA metabolic process” are shown in **Table 1**  Fold changes, adjusted p values of differentially expressed genesFOSVEGFAAREGR2INHBAIHHAPPWWTR1SMARCA1NFAT5SMAD4MAP3K1EGR1RORANR5A1IKZF2MEF2CMITF
Genes (18): APP AR EGR1 EGR2 FOS IHH IKZF2 INHBA MAP3K1 MEF2C MITF NFAT5 NR5A1 RORA SMAD4 SMARCA1 VEGFA WWTR1
